Paper: PMC12866822
Source: Rummagene, which extracts columns of genes from supplementary tables. Genes are given as human symbols even where the study used another organism, and not in the table's order.

Column: ADVS-13-e14514-s001.docx-0-Gene
Genes (7): CD86 GAPDH HK2 IL10 LDHA MRC1 NLRP3
